Paper: PMC6879431
Gene lists read by software from the paper's tables and supplementary files (Rummagene). Names were converted to human gene symbols, whatever the organism studied; row order is not kept.

Column: fcell-07-00295.nxml--Gene_name; Table_4.XLSX-Supplementary_table_4-Unnamed_1
Caption: levels, only 36 proteins showed significant inter-lysate differences and were considered for further analyses (**Table 1**)  Quantified proteins with an altered abundance after the consecutive incubation with capacitation medium and in vitro induction of the acrosome reactionACRACRBPACRV1AKAP3AKAP4ATP5F1AATP5F1DATP5IF1ATP5OCCT2ENO1ERLIN2FAM209AFAM71BGGHGLULGSTM3HK1HSPA2LYZL4LYZL6ODF2PGAM2PGK2PHB2PSMA4REEP5ROPN1BRSPH1SLC2A14SOD2SPACA3SPACA7TMED10TUBA1AZPBP
Genes (36): ATP5F1D, HK1, SPACA3, SLC2A14, LYZL4, LYZL6, ERLIN2, ODF2, FAM209A, AKAP4, PGAM2, RSPH1, ROPN1B, AKAP3, ACR, PSMA4, SPACA7, ACRBP, GLUL, ZPBP, GGH, CCT2, ATP5IF1, ACRV1, PHB2, HSPA2, ATP5PO, ENO1, PGK2, TMED10, GARIN3, SOD2, REEP5, GSTM3, TUBA1A, ATP5F1A

Column: Table_3.XLSX-Supplementary_table_3-Unnamed_2
Caption: were determined for all samples in 1901 peptides from 484 proteins (Supplementary Tables S2, **S3**)  Peptides identified by LC-MS/MS containing quantification values  Click here for additional data file
Genes (480): NRDC, RAD23B, CUL3, RPN1, PSMD13, KRT1, DGUOK, DLD, EEF1G, SUN5, TEX44, KRT2, FARSB, NSF, FAM209A, MLF1, AK7, ATP5PD, BPIFA3, COX5A, HIBADH, ADAM32, H4C1, CABYR, IDH3B, INSL6, MYCBP, ABHD10, AKAP4, FABP5, RCC1, ATP1A4, AKR1B1, TMEM126A, CFAP210, CDC37, ROPN1L, ACTR1A, SEPTIN4, ERP29, IMPA1, PRDX6, SPRYD7, SPESP1, EFCAB14, SSBP1, CIMIP2A, RUVBL1, ECHS1, SPAG16, LDHC, KRT75, NUP62, LRRC37A3, ATP5MG, CCT8, FH, YWHAG, PSMC4, DNAJC11, ATP5IF1, ODF2, S100A9, CXorf66, PPP1R7, HK1, CFAP251, MMEL1, GGH, KPNB1, NUCB2, NUP93, AIFM1, HADHB, CCT6B, SPA17, NUP35, ELOB, GAPDHS, DNAH2, H1-4, CYLC2, CYB5R2, LMAN2, FMR1NB, CCT4, GSTM3, PSMC1, SUCLA2, ACLY, APCS, PLIN3, CLXN, RAN, ENO1, CPT2, TEX54, TMED4, RPL23, GLIPR1L2, PGAM2, RSPH1, PSMA5, SEPTIN7, RUVBL2, PSMC2, GANAB, CLMN, DYNLL1, DCDC2C, PRSS37, DNAJB11, GAPDH, PSMB5, C1orf56, HSPA9, CPD, PACRG, HSPA2, DNAI1, MPC1L, ASRGL1, ATP5PO, ARMC12, RPL15, IQCN, ERLIN2, PSMA3, CYCS, DNAH3, TMCO2, PDHX, PRSS54, SAXO1, HADHA, CAP1, NME8, S100A8, CALR, ECH1, PDIA4, H1-7, PSMC5, ATP5F1E, FAM209B, DPY19L2, ACRV1, NIT1, SLC25A1, ACSL6, TSBP1, GNS, HSP90AB1, SOD1, PSME4, CIMAP1B, TEKT2, IZUMO3, COX4I1, NUP54, SPMIP7, DNALI1, HDDC2, SPACA9, IMMT, TMEM89, H2AB2, DSC2, HSPA4L, PDIA6, APEH, ALDOA, SLC25A19, SEMG2, OGDH, CUTC, AQP5, BAG5, SYPL1, MYDGF, SPACA5, CCDC40, CRISP2, WARS1, ATP5F1C, NPEPPS, GARIN4, SOD2, FNDC8, PSMB2, COX6B1, TEKT1, TP53TG5, CFAP52, CCIN, EEF2, GLB1L, ATP5F1A, LAP3, ACO2, TMX4, SLC2A14, DIABLO, PPIB, PDHA2, TMEM205, ATP5ME, COX7A2, AFG3L2, UQCRC2, PGK2, NIF3L1, NUP205, PGRMC2, HSP90B1, CS, LDHAL6B, IARS2, ACADVL, SEMG1, EFHC1, PARK7, CSNK2B, SSNA1, RPS28, PDIA3, EFCAB6, TCP1, LRRC37B, MT-CO2, DRC4, BANF1, GLUL, IZUMO4, COX5B, ACTL7A, DAZAP1, TSN, TMED10, CAPZA3, SPAM1, DNAJB13, ACR, PGP, LRRC23, HSPA5, BSG, H3-3A, HSPA1A, SPACA1, IGBP1, HSPA4, ACADM, SPATA31F3, FUNDC2, CFAP77, SPACA4, ADAM30, H1-6, SDHA, PITRM1, AQP7, TPPP2, PFKP, SDF2L1, PDHB, DNAJA4, SPMIP6, GDI1, SPAG4, CFAP96, ACAA2, UQCRC1, HINT2, DNAJB8, ERP44, ACSL1, BPNT1, HSPA8, NUP210L, PSMD14, CIMIP4, TUBA1A, CALM1, ATP5F1B, NUP155, TALDO1, NUDC, HSPA1L, PSMA8, SPMIP11, PSMD2, KRT10, NUP98, CIMAP1A, SPACA3, CA2, RAB2B, DNAH8, LZTFL1, GARIN3, CFAP45, EQTN, IL4I1, PSMB6, TMED2, TMEM190, APMAP, NDUFA7, ROPN1, YWHAZ, DLAT, KLHL10, GRPEL1, CAMP, LYZL4, AKAP3, CHID1, PSMD3, DNAH17, ZPBP2, ENKUR, YWHAQ, MAN2C1, PHB1, IDH3A, ATP5PB, HSPE1, TPI1, ME2, PSMD1, TEKTL1, PHB2, GK2, ACTRT2, NDUFA5, ACRBP, CLTC, CAND1, XPO7, CYC1, PSMB1, TKFC, CCT2, RPL13, CCT3, PFN3, VAPA, SLC25A11, ELSPBP1, FKBP4, NT5C1B, COXFA4L3, SPACDR, DECR1, RARS1, SPACA7, KRT9, DBI, SLC25A31, CHCHD3, PRDX5, PRKCSH, PKM, CD59, EFCAB5, TSSK1B, PSMA4, ACAD8, ACOT13, CLTA, PTPA, ACE, CCDC183, ALDH9A1, ATP5F1D, GPI, LDHA, CYLC1, KPNA2, RAB2A, ST13, CLU, CPVL, CRLF1, PRKACA, SPATA32, TFAM, SPCS2, TSNAX, STIP1, ZPBP, TUBB4B, TXNDC2, SLC25A3, H2BC1, DNPEP, SPANXB1, PGD, ROPN1B, LRRC37A2, GOT2, UQCRB, PRKAR2A, PPA2, AK1, CFAP126, CD46, CT47A1, DNAJB1, CCT5, HYOU1, MDH1, RSPH3, TEKT3, PSMA1, HVCN1, MPC2, COX6C, HSPD1, ACSBG2, DNAH7, SUCLG1, CAMK4, FHL1, ETFB, ACOT7, FTMT, GOT1, CIMIP2C, SCCPDH, PEBP1, SLC2A5, NADSYN1, PSMB3, CTSF, GPX4, LYZL6, PSMA6, LHPP, EEF1D, SDHB, SLC16A1, SPINK2, REEP6, HMOX2, APOC3, SPAG6, ATP5PF, REEP5, CCT7, PCMT1, H2AC1, RSPH6A, RPL6, OXCT1, RAB5C, SPATA31F1, RIBC1, DYNLL2, TMED9, ODAD4, P4HB, CFAP20, CPA5, DPCD, ALB, CD55, ATP5MJ, MNS1, PCYT2, ALDOC, RPS3A, TXNRD2, RSPH9, PGAM1, SEC11A, MDH2, GHITM, ACAT1

Column: Table_2.XLSX-Supplementary_table_2-Unnamed_1
Caption: in the lysates from DGC, CAP and AR sperm from the three donor samples (**Supplementary Table S2**)  Proteins identified in the three sperm donors and three sperm conditions by LC-MS/MS. The number of identified peptides, PSMs at both TMT runs, quantified peptides in all samples and quantified peptides that fit the strict selection criteria for statistics are indicated  Click here for additional data file
Genes (775): SLC25A3, SLC39A3, RPL7, KRT9, UQCRH, CPA5, CPD, APMAP, SPAG16, NPEPPS, SPA17, TUBB1, CPT1B, CFAP99, PPIL6, DPY19L2, UQCRFS1, PCYT2, MANF, LHPP, DPCD, CA4, NUP188, HSPA8, ACSL1, MNS1, LRRC37A3, DNAI1, CIMIP2A, TEX50, ACRV1, SPMIP11, PSMB1, HADHA, NUP54, NADSYN1, NSF, CTSF, DGUOK, APOC3, UQCRC2, ACADVL, PSMD14, SLC25A1, GDE1, SLC26A8, UCHL3, PSMA4, CDRT15, RUVBL2, ROPN1, CFAP58, UBA1, CACNG6, USP14, ATP5ME, HINT1, MMEL1, ATP5F1C, NUP210L, TEX44, IZUMO3, PPA2, CLTC, CCT8, ECI1, DNAJB11, FCHO2, SPMAP2, YWHAG, CAND1, TUBB4B, SDF2L1, NDUFA7, PSMC6, NDUFS1, IDH3A, SPACA1, MDH1, XPO1, ARMC3, GARIN5B, RPL36, SLIT1, PPEF1, NT5C1B, GANAB, PFKM, ELSPBP1, TMED4, TMED10, PSMA8, FAM170A, SBNO1, TP53BP1, BPNT1, GLIPR1L1, ESD, AK1, KAT2B, PRKACA, DEMA1, EEF2, MAPT, TMED7, ACTL9, SERPINA5, PPM1A, TMED9, CYLC1, DNAH17, PDHX, LZTFL1, PPP6R1, SEC11A, REEP5, RRP12, GK3, ACADM, DNAI2, GLIPR1L2, GPI, PHB1, TXNDC2, SLC25A5, CHCHD3, UQCRQ, NEDD8, TRPC5, RACK1, HSPA4, ZPBP, NIT1, SPESP1, SPATC1, CYC1, DCDC2C, ODAD2, COASY, HMOX2, DARS2, NDC1, PRDX5, H3-3A, SPATA19, PSMA7, VARS1, PRDX6, ASRGL1, ACTL7A, HDC, DNALI1, BAG2, PSMB6, DNAL1, PSMC5, PRCP, LAP3, LRRC23, GPX4, HM13, CFAP45, APEH, C1orf56, PPIF, CCIN, SLC25A10, HSPA4L, HSPA9, ACAT1, FKBP2, TPI1, TUFM, DTX1, PSMD7, PRKCSH, GGPS1, SPMIP9, LYZ, RPS2, STOML2, CIMIP2C, TMED2, H2AC1, ISOC2, DMAC2L, AAAS, IQGAP2, ABHD10, MYG1, SRPK1, TCP11, ATL3, RPS3A, ERP29, COX4I1, CUTC, LYZL6, PA2G4, SOD2, CISD1, COX7A2, COX5A, SPATA33, RANBP1, CFAP96, DNAH8, ATP5PO, ARMC12, TP53TG5, ATP5F1D, PFKP, PATE1, ECH1, TSN, DNAJC11, ODAD4, CNPY2, TSNAX, RAN, PLIN3, SPRYD7, ATP5F1B, ZPBP2, CALR, SLC16A1, PSMC1, KIF9, RPL15, SPACDR, IMPA1, ACTRT3, RSPH6A, IVD, H2BC1, SDHB, SLC2A14, PGK2, LYZL4, DBI, GLUL, COXFA4L3, GSTM3, SUGT1, H1-7, EQTN, ATP1A4, GNS, ENKUR, EFCAB14, ATP5MG, TCN1, PSMD1, CFAP210, SPATA31F1, TMEM126A, RUVBL1, DNAJC3, GDI1, LRRC37B, GDI2, CFAP276, MTX1, CLTA, BAG5, ERG28, NUP205, PTPN13, PARK7, RPL17, H1-2, SYNJ2BP, SYPL1, PSMA3, GGH, NRDC, UQCRC1, SVIP, BRK1, GLB1L, EEF1D, RPS18, TMEM38B, CS, TPP2, PSMD2, GRPEL1, SEC63, INSL6, PGK1, DAZAP1, MICOS10, GK2, MDH2, KRT2, CSNK1A1, HDDC2, PACRG, DNAH12, BSG, DNAH3, ZSWIM9, FAM24A, MPC1, TEKT2, MPST, SSNA1, PSMA2, DEFB126, AARSD1, PDHB, CLU, CKB, H1-6, TSBP1, SUN5, CCT6A, ATP2B4, DEFB129, OGDH, CSNK2A1, TEX55, DNAJB13, SUCLG1, DNAH6, HVCN1, GOT2, ADAM30, IZUMO4, EPRS1, CDC37, FABP5, DYNLT2, FMR1NB, TMPRSS9, HSPA1A, ERC1, AKR1B1, TBCB, IL4I1, TKFC, RPL23, GHITM, CCT4, HSPA1L, AASS, IDH1, CCT7, PSMB4, ROPN1B, LYZL2, PSMD3, H4C1, CAP1, CFAP20, CAVIN1, LDHC, COX5B, LYPLA1, ATP5MJ, NDUFB10, EFCAB6, SLC25A11, P4HB, HSPB1, ATP5IF1, SUCLA2, MYDGF, CCDC183, ARL1, CT83, PTGR2, RPL7A, BANF1, NUP35, KRT10, NUP98, UQCRB, CIMAP1A, PGRMC2, DNAH10, MAN2C1, IGBP1, TMCO2, ACAA2, S100A9, FAM209A, CYCS, H2AX, APCS, ANXA5, FTMT, SPATA31F3, PRKAR2A, CFAP126, ACSL6, TEKT5, PPME1, RPL31, DCTN1, MDH1B, SLC25A6, CFAP77, HSP90AB1, EFCAB5, CMTM1, PHB2, ERP44, TUBA8, DCXR, DYNC1H1, DNAH2, SPMIP7, SEMG1, DYNLL1, H4C7, SPATA18, BRI3BP, TFAM, TGOLN2, FNDC8, IPO5, FHL1, DPY30, NDUFA2, DSC2, CT47A1, PSMB3, PPIB, LDHAL6B, TMEM190, PSMC3, CRISP2, STX12, AKAP3, IZUMO1, PSMC4, ATP5PB, ELOC, PRB3, HADH, DNAJB1, SLC25A19, COXFA4, NUTF2, RPS28, MLF1, PITRM1, RSPH1, NSFL1C, NAXD, NME7, ME2, SPATA32, DYDC1, TBC1D8B, EFCAB10, BANF2, COL7A1, ETFA, CIMIP4, CHSY1, DNPEP, SH3GLB1, MYCBP, C1QBP, MYH14, IARS2, HADHB, TMEM205, FAM209B, ACOT7, C9orf40, PTPA, TUBB3, SEMG2, RPL13, ARSA, TMX4, SOWAHC, PDIA6, QRICH2, GOT1, ACE, TEKT3, PRRC1, ARRDC5, DPP7, CIMAP1B, SDHA, CLMN, XPO7, DCTN2, FAF1, TSSK1B, SLC2A5, CANX, NUP93, CCT5, RPL28, PDIA4, TRAFD1, PPP1R7, SPINK2, FKBP4, AIFM1, ATP1A3, DNAL4, ARHGDIA, ATP1B3, ACTR1A, PSMA6, DIABLO, RRBP1, GARIN4, EFHC1, GAPDHS, CD55, LIMA1, RAD23B, SH3GL3, CD46, PSME4, SCIN, MT-CO2, LDHA, WARS1, PSMD11, SAXO1, AFG3L2, CRYM, HK1, TALDO1, ATP5PF, CFAP54, ACSBG2, CRYBG2, DLAT, SPACA9, ACRBP, H2BC13, STIP1, MLEC, CAPZA3, CA2, PFN3, ACR, TCP1, ATP5F1A, EEF1G, NANS, KLHL10, CFAP251, EMD, ETFB, CPT2, KPNB1, ACADS, GAA, HAGH, STK33, H2AB2, PCMT1, BPIFA3, RSPH9, PDHA2, IQCN, AK7, CAMK4, AQP7, KPNA2, NDUFA5, SCCPDH, PLA2G2A, LMAN2, NUP155, CCDC63, PAICS, OTUB2, RAB5C, DNAJB6, SPAG6, CCT3, KRT75, COX6B1, CHID1, PSMA5, HSPA2, PGAM1, SFN, CFAP43, DRC4, PSMD13, S100A8, PSMA1, UBXN11, CD59, VAPA, RCC1, MPC2, SLC25A31, ALB, PEX2, SPMIP8, ACAD8, CCT2, OXCT1, ALDOC, PSMD12, PGP, CSNK2B, CABYR, ATP5F1E, FUNDC2, CPVL, NFS1, VCP, ABHD16A, UBA6, VPS13A, TMEM209, CAMP, RPS6, ERLIN2, TOMM22, ACP3, PKM, HSP90B1, SPMIP5, RAB2A, CLPTM1, DNAJB8, ALDOA, PEBP1, CD47, TXNRD2, ATP5PD, HSPD1, SPACA4, TSSK6, CXorf66, SPACA7, NDUFA12, GARIN3, MPI, SLC25A20, DUS3L, RARS1, DYNLL2, AQP5, PGAM2, RNH1, HYOU1, ACOT13, RPL18A, IDH3B, TEKT1, SLC2A3, C19orf18, TPPP2, NME2, MPC1L, REEP6, SPACA5, GAPDH, CFAP52, LRRC37A2, EAF1, CRAT, FH, SOD1, NUP62, ELOB, SPAG4, ENO1, CRLF1, RCN2, STT3A, RPS3, SPACA3, NME5, H1-4, CLXN, SEPTIN4, RIBC1, ODF2, ROPN1L, HYDIN, ACO2, YWHAZ, ADAM32, S100A11, RSPH3, HIBADH, DLD, SPMIP6, FARSB, ST13, PDIA3, HSD17B10, SSBP1, RPL6, SEPTIN7, PSMB2, HSPE1, HACL1, NDUFS3, PRSS54, RPN1, SPCS3, PRMT5, CALM1, SPCS2, SMPD4, AKAP4, DECR1, HINT2, GSTO2, ADH5, SLC44A5, DNAJA2, DLST, TEKTL1, LTF, BCAP29, TEKT4, CFAP70, DNAH7, USP7, COX6C, CCDC40, PSMB7, PCDHB3, SPAM1, CUL3, CYLC2, ACLY, CCT6B, KRT1, DNAJA4, IMMT, DPEP3, PSMD4, TTC7A, ECHS1, ALDH9A1, TEX54, NUCB2, NUP210, PRDX4, CFAP57, SPANXB1, ACTRT2, CYB5R2, NUDC, PSMC2, ADAM29, HSPA5, NME8, CFAP206, RAB2B, PRKACG, TUBA1A, ADRM1, YWHAQ, NIF3L1, KARS1, PSMB5, TMEM89, CFAP299, SERPINB6, PGD, PRSS37, CFAP184, DRICH1
